Paper: PMC8837996
Source: Rummagene, which extracts columns of genes from supplementary tables. Genes are given as human symbols even where the study used another organism, and not in the table's order.

Column: polymers-14-00556.nxml--Samples
Caption: for starch gelatinization [42]. Thermal and retrogradation properties of different starches are summarized in **Table 4**  Thermal properties of different starchesT0 (°C)AASWASCSMS
Genes (5): FGD1 TBXT MTR CS WAS
